Paper: PMC12332187
Source: Rummagene, which extracts columns of genes from supplementary tables. Genes are given as human symbols even where the study used another organism, and not in the table's order.

Column: 41467_2025_62647_MOESM6_ESM.csv--gene
Genes (24): CTAG1A, CTAG1B, DNAJB8, FMR1NB, MAGEA1, MAGEA10, MAGEA11, MAGEA12, MAGEA2, MAGEA4, MAGEA6, MAGEA9B, MAGEB1, MAGEB4, MAGEC1, MAGEC2, MLANA, PASD1, PCARE, SAGE1, SSX4, SSX4B, TMCO2, TYR
